Source: Rummagene, which extracts columns of genes from supplementary tables. Genes are given as human symbols even where the study used another organism, and not in the table's order.

Genes (5): MSH5 BAG6 C6orf47 CLIC1 PRB3
Column: v1.xml-TABLE_2-Gate

Paper: PMC13797347
